Paper: PMC10662913
Gene lists read by software from the paper's tables and supplementary files (Rummagene). Names were converted to human gene symbols, whatever the organism studied; row order is not kept.

Column: medi-102-e34353.nxml--Gene_symbol
Caption: From the main component target-disease target network (Fig. 5), apigenin (degree = 3**4**)  Molecular docking of core targets with potential core componentsAKT1MAPK1EGFRMTORSRC
Genes (63): AVPR2, MET, ABCB1, ARG1, STAT3, PTGS2, CA2, MMP2, RELA, NFE2L2, PIK3CB, F3, AXL, TTR, MTOR, CYP1A2, PDGFRB, MPO, MMP1, GRK2, COMT, TLR4, BCL2, CA4, ABCC1, CA12, PGR, CFTR, PYGL, MMP9, GLI1, MMP8, INSR, SERPINE1, MAPK1, ABCG2, CA1, AR, GPR35, AGTR1, TERT, SRC, CCND1, PIK3CG, SPHK1, PIK3CA, PLK1, CA7, EGFR, AHR, F2, MMP3, AKR1B10, IMPDH1, TLR9, MMP14, TNF, HSD11B1, MMP12, NOS2, AKT1, CA9, MMP13

Column: medi-102-e34353.nxml--Target
Caption: From the main component target-disease target network (Fig. 5), apigenin (degree = 3**4**)  Molecular docking of core targets with potential core componentsAKT1MAPK1EGFRMTORSRC
Genes (5): AKT1, EGFR, MTOR, SRC, MAPK1
